Source: Rummagene, which extracts columns of genes from supplementary tables. Genes are given as human symbols even where the study used another organism, and not in the table's order.

Genes (50): SFN, PDIA4, SNW1, MDH1, CSNK2B, SLC3A2, EIF3G, NDUFS8, DR1, SPTBN1, NPM1, TPM4, ITGA5, RPL23A, PPIA, SCP2, ANXA5, LGALS3BP, COX6B1, SH3BGRL, TJP2, ALDOC, APP, EZR, DFFA, ANXA3, SET, ATIC, TPM3, IDH1, STMN1, KHSRP, SQSTM1, ADAMTSL4, HIBADH, TALDO1, HINT1, CALR, PSAP, TUFM, CAVIN1, GDA, UBXN1, CBX5, TLN1, HSD17B10, HSPA8, DEK, PRDX6, PTGES3
Column: oncotarget-07-34022-s003.xls-goIndexByGo_molecular_function-Protein
Caption: to signal transduction, transport, cell redox homeostasis, oxidation reduction, RNA splicing and regulation of transcription(**Supplementary table 5**)

Paper: PMC5085135
